Gene lists read by software from the paper's tables and supplementary files (Rummagene). Names were converted to human gene symbols, whatever the organism studied; row order is not kept.

Genes (250): ACAD8, ACAT1, ADK, ADM, ADM2, AGA, ALDH1A1, AMIGO1, ANAPC7, ANKRD46, AP1S2, APBB3, APOA5, APOB, APOL3, AQP4, ARFGAP1, ARHGAP25, ARMC10, ARPC3, AXIN2, B3GALT6, B3GNT8, B4GALT5, BAG3, BCL2A1, BCL2L11, BRAT1, BRPF1, BTNL9, C1QL4, C4BPB, CA10, CALCOCO2, CASK, CASP10, CCDC167, CCL28, CCM2, CCT7, CD1D, CD300A, CD74, CD79B, CDH6, CEACAM20, CEACAM7, CELA3B, CETN2, CFHR1, CGA, CHST1, CLEC4M, CNTN2, COL6A1, CRH, CRP, CSF2RB, CTRL, CTSF, CUZD1, DEAF1, DEFA1, DEFB106A, DEFB135, DMKN, DNAJC4, DNASE1L2, DPP4, DPY30, DPYSL3, DPYSL5, DRGX, EDA, EDIL3, EFS, ENTPD1, EPDR1, EPHB3, ERAP1, FAH, FAP, FCER2, FEN1, FGL1, FGL2, FIS1, FST, FTMT, GALK1, GCNT4, GLYAT, GNGT2, GP1BA, GRIA4, GUK1, H6PD, HBB, HBQ1, HECW1, HEPHL1, HERC4, HEXB, HHLA2, HMGB3, HOMER2, HPGD, HS3ST3A1, HSPA1L, ICAM1, ID1, IDO1, IGFBP6, IL3RA, IMPA2, ITM2A, ITM2B, ITM2C, KCNE3, KCNIP1, KCNMB3, KIR2DS4, KLK13, KLK14, KLRG2, KMT2C, LACRT, LCORL, LEAP2, LEFTY2, LEP, LILRB3, LRRK2, LRRN1, MDGA2, MID2, MILR1, MMGT1, MRPL21, MRRF, MST1, MUSK, NCR3LG1, NDC80, NDUFB8, NDUFV2, NEU1, NFKBIB, NME4, NRP1, NT5C, NXPH3, OPCML, OVCA2, PANK3, PARP16, PCDHGC5, PDCL2, PDIA4, PGRMC1, PGRMC2, PIAS3, PIAS4, PIR, PLA2G12B, PLA2G7, PLSCR3, POMC, PON1, POR, PPA2, PPCS, PPP1R1A, PPP2R1A, PRPF6, PRR27, PSG6, PSMB5, PTK2B, PTPN1, PTRH2, QDPR, RAB32, RAB35, RACGAP1, RBBP4, RBBP9, RGS7, RHOC, RHOD, RHOG, RIPPLY1, RNF122, RNF128, RNF150, RPRD1B, RPS6KB1, RUNX3, S100A13, SAA2, SAT1, SBSN, SCAMP5, SCGB2A1, SDC3, SECTM1, SERPING1, SLC5A5, SLC5A8, SMIM13, SMS, SMURF2, SMYD2, SORT1, STAR, STX7, SULF2, SUMF2, SYNE2, SYTL1, TARBP2, TBCA, TCN1, TGFB3, TGM1, TLR1, TMED2, TMEM106A, TMEM230, TMPRSS11B, TNFSF4, TNMD, TOPBP1, TPMT, TPRKB, TRAPPC3, TSSK1B, UBE2B, UBE2C, UBE2M, UQCRB, USH1C, VAV3, WDR5, WNT5A, YES1, YWHAB, ZNRF3, ZP4, ZPLD1
Column: DataSheet2.xlsx-Tabe_S2-exposure

Genes (112): ACAD8, ADM, AP1S2, ARHGAP25, ARMC10, ARPC3, B3GALT6, B4GALT5, BCL2A1, BTNL9, C1QL4, C4BPB, CALCOCO2, CASK, CCDC167, CD74, CDH6, CETN2, CGA, CHST1, CLEC4M, CRP, CSF2RB, DEFA1, DEFB135, DMKN, DNAJC4, DNASE1L2, DPP4, DPYSL5, EDA, EPDR1, ERAP1, FEN1, FGL2, FIS1, FST, FTMT, GLYAT, GUK1, HECW1, HMGB3, HPGD, HS3ST3A1, ID1, IL3RA, IMPA2, ITM2C, KCNE3, KCNMB3, KMT2C, LEP, MID2, MMGT1, MRRF, NCR3LG1, NDC80, NDUFV2, NFKBIB, NME4, PANK3, PARP16, PCDHGC5, PDCL2, PGRMC1, PGRMC2, PIAS3, PIR, PLSCR3, POMC, PON1, PPA2, PPP1R1A, PSG6, PSMB5, PTK2B, PTPN1, PTRH2, RAB32, RACGAP1, RBBP9, RGS7, RHOG, RIPPLY1, RNF128, RNF150, RPRD1B, SBSN, SERPING1, SLC5A5, SMIM13, SMS, SORT1, STAR, TCN1, TGFB3, TLR1, TMED2, TMEM230, TNFSF4, TNMD, TPMT, TPRKB, TSSK1B, UBE2B, UQCRB, USH1C, WDR5, WNT5A, ZNRF3, ZP4, ZPLD1
Column: DataSheet2.xlsx-Table_S3-exposure; DataSheet2.xlsx-Table_S4-Unnamed_2

Genes (21): ADM, ARMC10, CCDC167, CD74, DEFB135, DPP4, DPYSL5, EDA, FEN1, FST, ID1, KCNE3, NFKBIB, PLSCR3, RACGAP1, RIPPLY1, RNF128, SBSN, TMED2, USH1C, ZNRF3
Column: DataSheet2.xlsx-Table_S6-Unnamed_3

Genes (30): ADM, ARHGAP25, ARMC10, CCDC167, CD74, CRP, DEFB135, DNASE1L2, DPP4, DPYSL5, EDA, ERAP1, FEN1, FST, ID1, KCNE3, LEP, NFKBIB, PLSCR3, PPP1R1A, RACGAP1, RIPPLY1, RNF128, SBSN, TCN1, TLR1, TMED2, USH1C, ZNRF3, ZPLD1
Column: DataSheet2.xlsx-Table_S7-Unnamed_1

Paper: PMC11463698
